Gene lists read by software from the paper's tables and supplementary files (Rummagene). Names were converted to human gene symbols, whatever the organism studied; row order is not kept.

Genes (20): ANGPT2, BCL9L, CCDC69, CCNY, CDAN1, CEP135, HEPACAM, HMBS, MRPS28, NDUFS2, NOPCHAP1, PRRC2C, RPAP1, SMCHD1, SPDL1, STARD9, TGM6, THUMPD1, UEVLD, ZNF142
Column: 41467_2020_14812_MOESM5_ESM.xlsx-Phospho_STY_Sites_CCNY-Gene_names
Caption: we identified eight potential in vitro AMPK phosphorylation sites using mass spectrometry (Supplementary Table **2**)  Supplementary Data 2

Genes (114): AATF, ABCA1, ADHFE1, AGBL5, AIFM1, AMHR2, ARHGEF12, ASMTL, ATP10D, AVL9, BEST2, BORCS7, C19orf47, C22orf23, CABP7, CAVIN4, CCNY, CDK16, CEP192, CEP350, CFAP47, CFI, CHFR, CHMP1B, CHMP2B, CIC, CMYA5, CNTN6, COG7, COL7A1, CPB2, CSTF3, DEPDC7, DHCR7, DNAH6, DNAJC17, DNAJC7, DPY19L3, DRC9, DYNC1H1, DYNLT5, EFHD2, F13B, FAT1, FAT2, FEM1B, FRMPD2, FRYL, GAB3, GABRB1, GATB, GGCT, GRIP1, HSPA5, IL6R, ITFG1, KDM5D, KIAA0586, KIR3DL3, KLK12, KTN1, MELTF, MOGAT1, MUC16, MYO10, MYO15A, MYO18B, NAP1L5, OR10V1, OR52N5, PC, PCBD2, PCDHGC3, PDE4DIP, PGM2L1, PLBD1, PRKAA1, PRKCSH, PSG4, PSMD3, PTPN14, PTPN23, RAB11FIP4, RBM22, RBM27, RNGTT, RPP30, RUVBL2, SCARB1, SH3D19, SHOC1, SORCS3, SPATA32, SPC25, SYNJ2, TAOK2, TMEM252, TMF1, TPX2, TRPM1, TTLL7, TTLL9, TTN, USH1C, VTA1, WIZ, WNT4, YLPM1, ZC3H11D, ZFP90, ZMYM3, ZNF281, ZNF800, ZNF816
Column: 41467_2020_14812_MOESM5_ESM.xlsx-Phospho_STY_Sites_Cdk16_vitro-Gene_names
Caption: we identified eight potential in vitro AMPK phosphorylation sites using mass spectrometry (Supplementary Table **2**)  Supplementary Data 2

Genes (128): AATF, ABCB1, ABCB11, ABRA, AIFM1, AMHR2, ARHGAP30, ATP2B1, ATP6V1A, BCLAF1, BLM, BORCS7, CDK16, CDK5R1, CENPF, CFAP43, CFAP57, CLCN5, CNKSR2, CNTN6, COG7, CPNE4, CRACR2A, CYB5R1, DCAF10, DDX39B, DNAI4, DNAJC28, DOK6, DPY19L3, DRC9, DYNC1H1, EIPR1, EPG5, EXOC4, FAM217B, FAT1, FGD5, GBP1, GCC2, GEMIN5, GPATCH4, GPATCH8, GPI, GPR108, GRID2IP, GRIFIN, GRIK2, GRM1, HDAC7, HHIP, HTR2B, IFIH1, IL33R, ITGAD, ITPR3, KANK1, KEL, KHDC3L, KIAA0319, KIR3DL3, KRT5, LIN7B, LINGO4, LOXHD1, MAP7D3, MCOLN3, METTL6, MICAL3, MOXD1, MRPL15, MYO18B, NAP1L5, NBEA, NCK1, NDUFA9, NPY2R, NT5C2, OR4P4, OR6C2, OVGP1, PANK4, PCLO, PCNX1, PFDN2, PIEZO1, PIKFYVE, PLA2G12A, PLXNA1, POLR2B, PPP4C, PTPN18, PTPN4, PTPRB, RASA1, RASSF3, RNGTT, SCP2D1, SLC16A6, SMG1, SMTN, SORCS3, SPTBN5, SUZ12, SVIL, SYNE1, TACC1, TAF6, TANGO6, TCEANC, TFR2, TGM7, TLN2, TPR, TRAPPC11, TREML2, TRMT1, TTC33, TTN, USH1C, VKORC1L1, VPS26C, WDR87, XYLT1, ZFP69B, ZMYM3, ZNF532, ZNF671
Column: 41467_2020_14812_MOESM5_ESM.xlsx-Phospho_STY_Sites_Cdk16_cells-Gene_names
Caption: we identified eight potential in vitro AMPK phosphorylation sites using mass spectrometry (Supplementary Table **2**)  Supplementary Data 2

Genes (47): ABLIM1, ARHGAP15, ARHGAP9, BAIAP2, BMX, BNIP3L, CASS4, CBLB, CCDC88C, CCNY, CDC25A, CDC25C, CDK16, CEP57, CRIP2, CRTC2, CUEDC1, FAM76B, FEN1, GRB7, HDAC7, JHY, KLC2, MACROD1, MDM4, MKNK1, MYLK2, NCBP2, NEK6, OFD1, PABIR1, PACS2, PI4KB, PPFIBP2, PSD2, REM1, RGS8, SAMSN1, SCEL, SH3BP2, SH3RF2, SLC4A1AP, SMTNL2, SPATA2, STAC, TCEA2, ZFYVE21
Column: 41467_2020_14812_MOESM4_ESM.xlsx-Tabelle2-Unnamed_4
Caption: kinase assays on a protein microarray (ProtoArray) with over 9000 different human proteins (Fig. **1**)  Supplementary Data 1

Paper: PMC7042329
